Paper: PMC11024231
Source: Rummagene, which extracts columns of genes from supplementary tables. Genes are given as human symbols even where the study used another organism, and not in the table's order.

Column: fcimb-14-1368450.nxml-Table_1-Isolates
Genes (27): KRT1, KRT10, KRT14, KRT15, KRT16, KRT17, KRT18, KRT19, KRT20, KRT23, KRT24, KRT25, KRT26, KRT27, KRT3, KRT31, KRT32, KRT34, KRT36, KRT37, KRT38, KRT39, KRT4, KRT40, KRT5, KRT7, KRT9
